Paper: PMC12838977
Gene lists read by software from the paper's tables and supplementary files (Rummagene). Names were converted to human gene symbols, whatever the organism studied; row order is not kept.

Column: cancers-18-00309.nxml-Table_1-Target
Genes (6): BARD1, BRCA1, BRIP1, GAPDH, PALB2, RAD51B
